Paper: PMC11204140
Gene lists read by software from the paper's tables and supplementary files (Rummagene). Names were converted to human gene symbols, whatever the organism studied; row order is not kept.

Column: ijms-25-06534.nxml-Table_1-Node1
Genes (9): AXIN2, GSK3B, TCF7L2, PSEN1, CDH5, LEF1, CDH1, AR, CDH2
